Paper: PMC4840959
Gene lists read by software from the paper's tables and supplementary files (Rummagene). Names were converted to human gene symbols, whatever the organism studied; row order is not kept.

Column: 13148_2016_Article_210.nxml--Gene
Caption: DNA methylation is an early event in ESCC. Our previous studies found that DAPK, p**1**  Aberrantly methylated genes in ESCCHIN-1DAB2PGP9.5ECRG4APCFHITGNG7CDH1Integrin α4Wif-1MGMTMLH1RARβ2TFPI-2DACH1SOX17DAPKP16CHFRRASSF10ZNF331
Genes (18): FHIT, RASSF10, SOX17, CDH1, GNG7, MLH1, APC, DACH1, TFPI2, CDKN2A, DAPK1, UCHL1, ZNF331, DAB2, ECRG4, MGMT, SCGB3A1, CHFR
